Gene lists read by software from the paper's tables and supplementary files (Rummagene). Names were converted to human gene symbols, whatever the organism studied; row order is not kept.

Genes (42): MAP3K9 FGF7 DUSP4 SAA1 SOX9 SOCS3 SAA2 MAFF CCL2 ATF3 PDK4 RELB LDHA DUSP5 MYC HIF1A FGL1 NQO1 GDF15 DUSP16 DUSP10 TXNIP IL6 PPARGC1A TNF MAP3K8 BIRC5 FOS EGR1 MMP9 ERBB3 WEE1 MCL1 ADIPOQ HMOX1 SLC2A1 SOD2 GSTM3 AXIN2 CDKN1A GADD45A JUNB
Column: media-2.xlsx-Table_S4-Supplemental_Table_S4_Gene_list_and_expression_data_corresponding_to_the_heat_map_in_Supplemental_Figure_S5D

Paper: PMC12324546
